Gene lists read by software from the paper's tables and supplementary files (Rummagene). Names were converted to human gene symbols, whatever the organism studied; row order is not kept.

Genes (8): FOSB, JUN, JUNB, JUND, RELA, RELB, SOAT1, STAT3
Column: 1752-0509-8-29.nxml--Unnamed_0
Caption: We used the expression data derived from this experiment to test this hypothesis (Table **2**)  Regulation of AP1, STAT1, STAT3, and NFKB expression by OVOLSAP1FOSBFOSL1 (Fra-1)FOSL2 (Fra-2)JUN (c-Jun)JUNBJUNDSTATSTAT3NFKBNFKB2 (NFkB2)REL (c-Rel)RELARELB

Genes (65): ATF2, ATF3, BDKRB1, CARD6, CIITA, CSF3, CXCL8, F3, FOS, FOSB, FOSL1, FOSL2, GJA1, HDAC1, HDAC2, HDAC3, ID2, IL11, IL1B, IL24, IL6, IL6R, IL6ST, IRF9, JUN, JUNB, JUND, KRT16, LCK, LY96, MAFF, MAP3K14, MMP1, MMP9, MX1, MYB, MYC, NFKB1, NFKB2, NFKBIA, NFKBIB, NFKBIE, NGFR, NLRP3, NOTCH1, OVOL1, OVOL2, PROM1, RANGRF, REL, RELA, RELB, SERPINA3, SOCS1, STAT1, STAT3, STAT4, TBXAS1, TERT, TLR1, TLR2, TLR4, TNFAIP3, TNFRSF1B, TSPO
Column: 1752-0509-8-29-S4.xlsx-List_Report-Unnamed_3
Caption: both of which are drug targets. There are 80 drug/gene target combinations (Additional file **4**)  Additional file 4GeneGo MetaDrug gene/drug interactions. Excel spread sheet with connections between network genes, their descriptions, and the therapeutic drugs that target them  Click here for file

Paper: PMC4008156
